Paper: PMC6509138 (part 2 of 2)
Gene lists read by software from the paper's tables and supplementary files (Rummagene). Names were converted to human gene symbols, whatever the organism studied; row order is not kept.

Column: 42003_2019_405_MOESM4_ESM.xlsx-volcano_plot_Sol_WT-dKO-Sol_downregulated
Caption: myofilament structure using sarcomeric α-actinin 2 indicated normal sarcomerogenesis (Fig. 1b, c, Supplementary Fig. **1d, h**)  Supplementary Data 1
Genes (110): EEF1B2, OGN, AS3MT, ACYP2, RPS25, CALM1, COX7A2, PDS5B, ANXA3, CLYBL, GSTM5, CRYAB, MYH2, ANXA5, TSG101, SEPTIN11, RAB1B, CAPN3, ABAT, PRDX3, NDUFV2, NDUFA8, GLO1, NDUFB9, DHDH, COQ7, HNRNPF, NME2, TCAP, DDX39B, NDUFA13, ARF5, COL12A1, LUM, RAB5B, PRELP, SERBP1, PSMA1, KRT10, UBE2L3, CHCHD3, PMM2, NDUFC2, SELENBP1, ATP2A2, LETM1, ANXA2, FAM162A, SPTA1, EEF1D, GSTM1, KRT2, RPS18, NOL3, KRT6A, AKR1B10, SSPN, LGALS1, FAHD2A, VIM, ALPL, TNNC2, RAD23A, PTER, SPR, RAB8B, COXFA4, SMYD2, ABHD11, PSMC3, TPM2, PPP2R5C, EHD3, PLIN1, NES, CDC37, PHYH, NDUFB11, TNNT1, PRDX6, OBSCN, MAP2K6, ADPGK, TPM4, COPS2, DHRS1, NDUFB10, SMTNL2, ANKRD2, ADSL, ITGA11, CA3, MYL11, YWHAG, PVALB, SDHB, RANBP1, COQ9, TNNC1, GSR, RPL7, SRL, MYH4, COQ8A, ST13, MYLK2, ASPN, SAR1A, RBBP9, COQ6

Column: 42003_2019_405_MOESM4_ESM.xlsx-Enrichment_analysis_TA-R-HSA-1428517
Caption: myofilament structure using sarcomeric α-actinin 2 indicated normal sarcomerogenesis (Fig. 1b, c, Supplementary Fig. **1d, h**)  Supplementary Data 1
Genes (65): MAOA, LETM1, UQCRQ, CLYBL, ATP5MG, APOO, NDUFAB1, ATP5MF, NDUFA10, NDUFS3, ACO2, NDUFB8, MPC2, ACAD9, NDUFA6, FASTKD4, NDUFB3, COX7C, MT-ND5, COX5A, CHCHD3, NDUFA2, NDUFA5, NLRX1, NDUFS2, UQCRC2, MT-CO2, NDUFV2, COXFA4, ATP5F1C, ATP5F1A, UQCRB, UQCR10, NDUFA8, SLC25A11, NDUFB11, NDUFS6, PDHB, NDUFA13, ALDH5A1, DLST, ATP5PF, NDUFV1, MT-ND1, COX7A1, ABCB8, DHRS4, MAOB, NDUFC2, COX5B, NDUFA9, NDUFS8, OGDH, SOD2, NDUFS1, NDUFB10, ATP5PD, UQCRC1, NDUFS4, SUCLG2, COX6B1, NIPSNAP2, CYC1, NDUFB9, MT-ND4

Column: 42003_2019_405_MOESM4_ESM.xlsx-Enrichment_analysis_TA-GO_0015980
Caption: myofilament structure using sarcomeric α-actinin 2 indicated normal sarcomerogenesis (Fig. 1b, c, Supplementary Fig. **1d, h**)  Supplementary Data 1
Genes (17): GAPDH, ADSL, FABP3, CAT, STBD1, ECI1, BDH1, SLC27A1, HIBCH, IVD, PYGM, SLC37A4, HSD17B4, AKR1B10, ALDH1A1, PGAM2, GBE1

Column: 42003_2019_405_MOESM4_ESM.xlsx-Enrichment_analysis_TA-GO_0006936
Caption: myofilament structure using sarcomeric α-actinin 2 indicated normal sarcomerogenesis (Fig. 1b, c, Supplementary Fig. **1d, h**)  Supplementary Data 1
Genes (26): MYH11, XIRP1, ACTN2, FLNC, NES, MYH2, CAPG, TNNI2, OBSL1, PDLIM3, MB, OBSCN, VIM, ARPC1B, TNNC2, MYL1, ARPC1A, COBL, MYBPH, DYSF, ANKRD2, MYOT, ACTN3, CFL2, CORO6, CSRP3

Column: 42003_2019_405_MOESM4_ESM.xlsx-Enrichment_analysis_TA-GO_1901019
Caption: myofilament structure using sarcomeric α-actinin 2 indicated normal sarcomerogenesis (Fig. 1b, c, Supplementary Fig. **1d, h**)  Supplementary Data 1
Genes (12): TRDN, ASPH, AHNAK2, ANXA4, JSRP1, CASQ2, ATP1A1, ANXA6, ATP1B1, CAMK2D, AHNAK, CALM1

Column: 42003_2019_405_MOESM4_ESM.xlsx-Enrichment_analysis_TA-GO_0006888
Caption: myofilament structure using sarcomeric α-actinin 2 indicated normal sarcomerogenesis (Fig. 1b, c, Supplementary Fig. **1d, h**)  Supplementary Data 1
Genes (17): ARCN1, CAVIN4, COPA, ERGIC1, PLIN3, DDT, SEC31A, SAR1B, CLTC, CMBL, TUBB6, TUBA8, ARL1, PACSIN3, ITSN1, CAV3, TFRC

Column: 42003_2019_405_MOESM4_ESM.xlsx-Enrichment_analysis_TA-GO_0006979
Caption: myofilament structure using sarcomeric α-actinin 2 indicated normal sarcomerogenesis (Fig. 1b, c, Supplementary Fig. **1d, h**)  Supplementary Data 1
Genes (7): SELENBP1, PRDX5, PRDX6, OXSR1, GSTM1, PRDX3, GSTM5

Column: 42003_2019_405_MOESM4_ESM.xlsx-Enrichment_analysis_TA-Unnamed_37
Caption: myofilament structure using sarcomeric α-actinin 2 indicated normal sarcomerogenesis (Fig. 1b, c, Supplementary Fig. **1d, h**)  Supplementary Data 1
Genes (14): TRIM72, CRYAB, WIPI1, KLHL40, SERPINH1, UBE2L3, FUNDC2, ADRM1, HSPB7, KCTD12, SQSTM1, HSPB3, CAST, HSPB1

Column: 42003_2019_405_MOESM4_ESM.xlsx-Enrichment_analysis_TA-R-HSA-156842
Caption: myofilament structure using sarcomeric α-actinin 2 indicated normal sarcomerogenesis (Fig. 1b, c, Supplementary Fig. **1d, h**)  Supplementary Data 1
Genes (25): RPL18, RPL13, RPL8, NOL3, NPM1, RPL6, RPLP2, RPL22, EIF5B, RPL14, RPL4, H1-4, PARP3, RPLP0, EEF1B2, RPL27A, KGD4, RPL35A, NUCLEOLIN, RPL3L, EEF1A1, YBX2, H1-0, RPS6, RPL31

Column: 42003_2019_405_MOESM4_ESM.xlsx-Enrichment_analysis_Sol-GO_0022900
Caption: myofilament structure using sarcomeric α-actinin 2 indicated normal sarcomerogenesis (Fig. 1b, c, Supplementary Fig. **1d, h**)  Supplementary Data 1
Genes (25): ABHD11, COQ7, UQCRH, GSR, COQ6, COX7A2, NDUFA13, ABAT, NDUFB11, NDUFB10, NDUFV3, NDUFB9, COQ9, NDUFA8, LETM1, NDUFV2, COXFA4, COX7A1, SDHB, CLYBL, NDUFC2, DHDH, COQ8A, CHCHD3, CYC1

Column: 42003_2019_405_MOESM4_ESM.xlsx-Enrichment_analysis_Sol-GO_0006091
Caption: myofilament structure using sarcomeric α-actinin 2 indicated normal sarcomerogenesis (Fig. 1b, c, Supplementary Fig. **1d, h**)  Supplementary Data 1
Genes (13): GBE1, ADSL, PMM2, CAT, ADPGK, IVD, SCP2, ACOX1, STBD1, AKR1B10, HSD17B4, GLO1, PPP2R5C

Column: 42003_2019_405_MOESM4_ESM.xlsx-Enrichment_analysis_Sol-GO_0006936
Caption: myofilament structure using sarcomeric α-actinin 2 indicated normal sarcomerogenesis (Fig. 1b, c, Supplementary Fig. **1d, h**)  Supplementary Data 1
Genes (20): ANKRD2, TNNC2, TPM2, ITGA11, MYH4, TPM4, SSPN, MYL11, MYLK2, MYH2, TNNT1, MYOT, TNNC1, OBSCN, TCAP, VIM, MYBPC2, MYH9, SPTA1, MYH11

Column: 42003_2019_405_MOESM4_ESM.xlsx-Enrichment_analysis_Sol-GO_0010882
Caption: myofilament structure using sarcomeric α-actinin 2 indicated normal sarcomerogenesis (Fig. 1b, c, Supplementary Fig. **1d, h**)  Supplementary Data 1
Genes (7): SRL, ATP2A2, CASQ2, FXYD1, CALM1, KCNMA1, ACYP2

Column: 42003_2019_405_MOESM4_ESM.xlsx-Enrichment_analysis_Sol-GO_0045104
Caption: myofilament structure using sarcomeric α-actinin 2 indicated normal sarcomerogenesis (Fig. 1b, c, Supplementary Fig. **1d, h**)  Supplementary Data 1
Genes (23): RAB1B, EHD3, NME2, KRT16, PTER, KRT1, ARL8B, KRT10, PRELP, SEPTIN11, RAB8B, ARF5, ASAP2, COL12A1, SAR1A, EFR3B, PLIN1, KRT2, RAB5B, KRT6A, KRT5, MVP, ANXA2

Column: 42003_2019_405_MOESM4_ESM.xlsx-Enrichment_analysis_Sol-GO_0006979
Caption: myofilament structure using sarcomeric α-actinin 2 indicated normal sarcomerogenesis (Fig. 1b, c, Supplementary Fig. **1d, h**)  Supplementary Data 1
Genes (11): SELENBP1, TXNRD1, GSTM1, PRDX3, GSTM5, ALAD, NQO1, EPHX2, GSTO1, NUDT7, PRDX6

Column: 42003_2019_405_MOESM4_ESM.xlsx-Enrichment_analysis_Sol-Unnamed_38
Caption: myofilament structure using sarcomeric α-actinin 2 indicated normal sarcomerogenesis (Fig. 1b, c, Supplementary Fig. **1d, h**)  Supplementary Data 1
Genes (13): ST13, PSMA1, UBR4, TMX2, UBE2L3, CAPN3, COPS2, HSPB1, CRYAB, DNAJC5, PSMC3, SSR1, RAD23A

Column: 42003_2019_405_MOESM4_ESM.xlsx-Enrichment_analysis_Sol-R-HSA-156842
Caption: myofilament structure using sarcomeric α-actinin 2 indicated normal sarcomerogenesis (Fig. 1b, c, Supplementary Fig. **1d, h**)  Supplementary Data 1
Genes (25): TCEAL5, RPL28, PBXIP1, EFL1, RANBP1, DDX39B, RPS23, RPL6, PDS5B, EEF1D, HNRNPF, RPL15, RPS4X, RPS25, EEF1B2, SRSF5, TSG101, RPL4, YBX2, RPL7, RPL8, RPS18, RPL35A, NOL3, NRDC

Column: 42003_2019_405_MOESM8_ESM.xlsx-proteome_vs_interactome-interaction_partners_for_Obsl1_identified_in_Hansen_D_et_al_2014_PMID_24711643; 42003_2019_405_MOESM8_ESM.xlsx-proteome_vs_interactome-Unnamed_18
Caption: and 181 proteins that were significantly deregulated between dKO and control muscles, respectively (Fig. **4**)  Supplementary Data 5
Genes (585): RBM14, HNRNPDL, UBTF, KHSRP, PDIA3, H4C12, PDS5B, ACLY, NCBP1, H4C11, RPS27A, POM121, DSG2, TAF15, PPIB, CBX3, DDX46, RBM15, TUBB4B, ILF3, NAT10, RRP9, FUS, PRP4K, HNRNPH3, LMNA, SMARCC2, RSL1D1, LDHA, THOC1, LIMA1, YWHAQ, DSP, DDB1, DDX41, EXOSC10, AP2A1, RTCB, PRPF19, MDN1, WDR36, YWHAE, KHDRBS1, RRP1B, TPI1, H3C13, XPNPEP3, SRSF1, LMNB2, HNRNPD, TCF20, RBM10, MCM2, LAS1L, SUPT5H, HSPA9, ACTR2, RPL5, SRRM1, ZC3H11A, POLDIP3, KIF2A, EP400, UHRF1, SNRNP70, PRPF40A, H2AC19, DDX6, RAE1, MACROH2A1, CGN, DDX52, RRP1, DEK, HNRNPA3, TOP1, HNRNPA0, CSNK2A1, TJP2, TEX10, DDX10, TRIP12, SEPTIN9, NUP107, H2AC18, H4C9, KRT86, TIAL1, CHD1, SRSF7, RPL7, H4C1, RPL11, NUMA1, FASN, SFPQ, HNRNPUL1, HNRNPA2B1, ILF2, TBL3, PRPF6, PRDX3, TLN1, CSTF2, CKAP4, IGF2BP3, SNRPA1, GATAD2A, PA2G4, DDX39B, TIMM50, NUP160, EEF1G, JUP, DDX23, NUDT21, SND1, UBAP2L, BCAS2, CSNK2B, ACIN1, EPPK1, TPR, TUBA1B, URB2, TMPO, NOC2L, CDCA8, EXOSC9, TNPO1, FLOT2, DNAJA1, BOP1, CPSF6, H2AZ2, EIF4A3, ATAD3A, CBX1, HNRNPUL2, EXOSC6, PRKDC, PPP1CA, NDC1, H3C15, BAG2, MRTO4, ZFR, CORO1C, RALY, MCM6, H4C13, ARPC2, UTRN, GTF3C1, SF1, SEC24C, CENPF, FUBP3, CLTA, RIF1, FUBP1, CALD1, SON, ZNF326, KIF22, DDX1, TOP2B, DHX16, H2BC15, PPP2R1A, WDR43, SRRT, STRBP, PCM1, CTTN, ZC3H14, DKC1, RBM8A, XRCC6, SNRPB, PRDX1, MACF1, PBRM1, YLPM1, CPSF1, RPL13, SNRPA, RPN1, HNRNPF, RAD50, EFTUD2, RPSA, RPS4X, NUP93, TJP1, DHX30, SSRP1, HNRNPA1, U2AF2, DNTTIP2, SMC3, SRRM2, CCT2, UTP20, ACSL3, PSIP1, NUP133, BRD2, IQGAP1, SMARCA5, RPL18, NONO, PELP1, WDR75, CCDC86, SRSF6, PRPF3, SLC25A5, PPIA, DDX5, CDC5L, EIF4A1, ADAR, UTP4, SMARCA4, DST, CPSF7, ENO1, DDX21, SAFB, NOLC1, POLR2A, AQR, PRMT1, HP1BP3, GAR1, RPF2, UBA1, SYNCRIP, FLNC, PLEC, HNRNPAB, HNRNPL, PLOD1, CAPZA1, SRSF3, FLNB, SMCHD1, EEF1A1, PDCD11, RPL15, RUVBL2, CCAR2, PUM3, RPS2, COIL, SMU1, SNX9, TAGLN2, MCM3, HMGA1, CCT5, MFAP1, SRSF2, CAPZB, ZNF638, WDR3, U2SURP, TPM3, SF3A1, GNL3, RPS8, TRA2A, SNRNP40, NUP214, NCBP3, KRT17, SAFB2, ELAVL1, TP53, WDR18, KRT33B, NUP85, LUC7L3, RTRAF, NUP205, PCBP1, H4C14, ANXA1, LMNB1, KRT14, IMMT, LRRC59, SNRPD3, RBMX, RPS9, RBM25, ACTA1, MYEF2, RPLP0, RPL6, RACK1, DDX17, AAAS, HNRNPU, CHERP, SYNE1, TRRAP, CPSF2, SUPT6H, PES1, CEBPZ, ATP5F1A, GPI, H3C14, MACROH2A2, PTBP1, RRP12, EZR, SF3B2, PRPF4, RPS3A, PCNT, MCM7, URB1, RPL10A, KIF14, RPL7L1, RBM28, POLR2E, COPA, ACTN4, ANXA2, RBBP4, RPL23A, UTP6, SUN1, ACTR3, TRIM28, PARP1, NOP56, ABCF1, NPM1, GTPBP4, SUGP2, H4C8, NUP58, MDH2, WBP11, H2AC1, SEC22B, EBNA1BP2, RAN, XPO1, NKRF, PWP2, DHX15, ATP5F1B, AFDN, YBX1, UTP14A, TRA2B, SF3B1, CAPZA2, IMP3, CRNKL1, SNW1, PKM, EMD, NOC4L, MTA2, CKB, NOP2, XRCC5, RCC2, PHGDH, KPNB1, DDX54, HNRNPK, PQBP1, FTSJ3, HMGA2, NXF1, H4C5, HNRNPH1, SPEN, CHCHD3, NCOA5, SUPT16H, CTNNB1, CCT6A, NOL6, NEFL, CDK1, FIP1L1, CHAF1B, POLR2B, H4C3, DDX18, DHX8, PFN1, PUF60, PPP1R10, BAZ1B, SERPINH1, DDX27, THRAP3, U2AF1, FLOT1, TCP1, EIF5B, SRSF9, MDC1, VCP, RCC1, RPL7A, SMC1A, EIF3A, EDC4, RPL8, VDAC3, MAP4K4, TOP2A, RPL19, HBA1, NUP35, THOC2, SRSF11, NUP210, GCN1, SRCAP, FBL, SCAF4, PHB1, GSN, HDLBP, EIF6, USP39, EWSR1, KRT82, MKI67, FLNA, PABPC1, PCBP2, DYNC1H1, GNL2, H4C2, HEATR1, YWHAZ, BRIX1, CLTC, AHNAK, SHMT2, MATR3, RANGAP1, CCT3, PCMT1, SART1, ITPR3, PDIA4, AATF, H1-4, ZC3H4, PRPF8, HBA2, NUP98, HSD17B10, DDX50, KDM1A, RPL12, SF3A3, LGALS3BP, SCAF1, SNRPD1, BCLAF1, RBM39, CAD, CIT, H4C4, TRAP1, DDX56, SF3A2, STOML2, C1QBP, H1-10, HSP90AB1, GAPDH, NOP58, PSPC1, INA, SYNE2, ACTN1, RPS6, CTNNA1, DDX3X, SNRPE, EMG1, SNRPB2, NIPSNAP1, SPTBN2, NUP62, PRPF31, MYBBP1A, PHIP, RBM4, GANAB, LBR, NIFK, ATP5PO, NUCLEOLIN, RRS1, ABCD3, PDLIM7, DDX47, MTREX, OBSL1, DDX42, RANBP2, MGA, RPL14, RNPS1, NUP153, MRE11, DHX9, RBM17, SF3B3, NES, KRT18, XAB2, HSPD1, H4C16, SRSF10, TCOF1, DAZAP1, XRN2, CIZ1, SUMO1, IK, H1-0, HNRNPC, TUBA4A, IRF2BP1, IGF2BP1, CHTOP, HDAC2, H4C15, HACD3, HNRNPR, ARPC3, H4C6, NUP54, TUBB2B, CBX5, SCIN, KPNA2, CCT8, NOL11, TUFM, NLE1, CHD4, H2BC21, HSPA5, PPAN, GOLGB1, PDIA6, NIPBL, HNRNPH2, KRT5, ACTBL2, STAG2, RBM12B, RPL3, PNN, SLTM, WDR46, NUP155, MCM5, SEC23A, ALYREF, SNRNP200, HSP90B1, RUVBL1, PCNA, RBM14-RBM4, SCRIB

Column: 42003_2019_405_MOESM8_ESM.xlsx-proteome_vs_interactome-Unnamed_9
Caption: and 181 proteins that were significantly deregulated between dKO and control muscles, respectively (Fig. **4**)  Supplementary Data 5
Genes (62): NDUFB11, GSTM1, SRSF5, COX7A2, NDUFC2, KRT10, ASAP2, CRYAB, VIM, TNNC1, BIN1, TCAP, KRT16, MYH4, RANBP1, EEF1B2, DSP, KRT76, NDUFV2, ANXA5, TPM4, KRT79, ADSL, NDUFA13, TNNT1, RBBP9, PRDX6, NOL3, COXFA4, PRELP, PSMA1, NDUFA8, EEF1D, IVD, PSMC3, ST13, THNSL2, FAM162A, KRT1, ANXA2, COQ8A, KRT2, TPM2, NDUFB9, MYH11, CHCHD3, SDHB, KRT6A, YWHAG, LUM, KRT5, CACNA1E, MYH1, UBE2L3, LETM1, COQ9, TNNC2, NME2, OGN, NES, CALM1, CDC37

Column: 42003_2019_405_MOESM8_ESM.xlsx-proteome_vs_interactome-Unnamed_16; 42003_2019_405_MOESM8_ESM.xlsx-proteome_vs_transcriptome-Unnamed_10
Caption: and 181 proteins that were significantly deregulated between dKO and control muscles, respectively (Fig. **4**)  Supplementary Data 5
Genes (349): TPP2, RAB1B, SUCLG2, NME1, NUDT7, EEF1B2, FMOD, PDS5B, RPL3L, TXNRD1, SQSTM1, DHDH, PZP, SYNGR2, PLIN3, CDC37, COXFA4, NRDC, NPM1, RPL7, EFL1, NDUFA8, SLC27A1, PDAP1, UBE2L3, TPM2, ATP5PF, CHCHD3, ANXA6, UBR4, TMX2, HINT1, PRRC1, NDUFB10, NDUFS1, NDUFB8, ASPA, NDUFV3, TCEAL5, SCP2, MYH1, ART1, FUNDC2, ATP5F1A, PRXL2A, HSPB3, EIF5B, OGA, CARNS1, ASPN, KRT2, TRDN, MAP4, AKT2, CA3, SDHB, DUSP29, CORO6, HSD17B4, MYBPC2, ST13, ITGB4, MTDH, MAP2K6, KRT16, RBBP9, SRL, HSPB1, PLIN1, ADRM1, FXYD1, CSRP3, FAHD2A, RPL14, APOBEC2, LGALS1, MT-ND4, UBAC1, PTPN3, NIPSNAP2, GLO1, SLC25A11, RPS4X, CMBL, ALPL, COQ7, DLST, RPL28, KRT5, KLHL40, RAD23A, FARSA, ARL1, LETM1, NOL3, COBL, OGN, NME2, CRKL, MPZ, NDUFAB1, STBD1, SLC37A4, MYLK2, PADI2, PHYH, DIAPH1, MT-ND1, PPP3CB, ANXA4, YWHAG, MAPRE3, NDUFB9, H1-4, ARL8B, RPL31, ANXA2, PA2G4, ABCB8, KRT1, PDLIM3, ADSL, SMYD2, GSTM1, VIM, JSRP1, NDUFA9, MAOB, RPL13, RPL27, ABHD11, DDX3Y, NQO2, BDH1, RPL22, DNAJC5, ATP5MG, RPLP2, FLNC, RPS6, CLTC, OBSCN, NDUFV1, ARPC1A, RPS25, COQ9, EEF1D, GSTM5, GBE1, MAOA, EFR3B, PRELP, KCTD12, DDX39B, APOO, PBXIP1, PMM2, OGDH, WIPI1, ALDH1A1, SAR1A, TMEM43, MYOT, LDHD, ANXA3, RPL15, TRIM72, CKAP5, ABAT, KGD4, RANBP1, DRG2, OGFOD1, RPLP0, NDUFS2, AHNAK, RAB3GAP2, PURA, SSR1, CASQ2, AHNAK2, SPR, PPM1B, DHRS1, RPL8, ASPH, IVD, CALM1, ALAD, SPTA1, XIRP1, PRDX6, TNNT1, SSPN, SMOX, ANXA5, NR1I3, MYH11, DYSF, NDUFA2, SERPINH1, ASAP2, NDUFS6, FABP3, H1-0, PTER, HNRNPF, PDHB, TMEM109, RPS18, CFL2, PPIA, TCAP, NDUFA6, ECI1, TBCB, RAB8B, ADPGK, GSTO1, KCNMA1, PRKACA, KRT6A, EPHX2, CAMK2D, PRDX5, RPL4, NDUFV2, CAPN3, MYL1, PSMA1, LRPAP1, CRYAB, ACYP2, ACO2, ALDH5A1, PARP3, ACTN3, TUBB6, MYL11, PACSIN3, SMTNL2, NDUFA13, EEF1A1, ATP5MF, CAT, MYBPH, TNNC2, GSR, NES, MT-CO2, GAPDH, CLYBL, NDUFA5, NDUFS4, PGAM2, HDHD5, AS3MT, CAV3, TPM4, SAR1B, SEC31A, ADK, COPA, EHD3, PRDX3, MYH4, ATP5F1C, CAPG, HIBCH, COX7C, RPL6, COQ8A, ACOX1, FAM162A, ITGA11, ACTN2, DHRS4, COX7A2, LUM, MYOC, PYGM, NDUFB3, TNNC1, COL12A1, OXSR1, FASTKD4, NDUFA10, SEPTIN11, PSMC3, UQCRC1, SELENBP1, MB, DDT, MYH9, OBSL1, ATP5PD, ATP1A1, ERGIC1, SOD2, TSG101, NDUFC2, CAST, LMNA, ATP2A2, PPP2R5C, MYH2, NDUFB11, ITSN1, ACAD9, PVALB, FSD2, KRT10, PPP5C, MVP, TPPP3, ABHD12, YBX2, SERBP1, ARF5, NDUFS8, NUCLEOLIN, ATP1B1, MT-ND5, NDUFS3, ANKRD2, HSPB7, RPL18, TFRC, PPP1R7, ARCN1, COQ6, FTH1, TUBA8, CDH13, ESYT2, MPC2, NLRX1, NT5C1A, MACROD1, COPS2, RPL35A, TNNI2, NQO1, CAVIN4, THBS4, AKR1B10, SRSF5, ARPC1B, RAB5B

Column: 42003_2019_405_MOESM8_ESM.xlsx-proteome_vs_interactome-Unnamed_17; 42003_2019_405_MOESM8_ESM.xlsx-proteome_vs_transcriptome-Unnamed_11
Caption: and 181 proteins that were significantly deregulated between dKO and control muscles, respectively (Fig. **4**)  Supplementary Data 5
Genes (59): ASAP2, NDUFC2, PRELP, LETM1, NDUFA8, CALM1, COXFA4, RANBP1, ST13, TNNC1, KRT10, TNNC2, SRSF5, CACNA1E, ADSL, FAM162A, PSMA1, NDUFB11, NDUFB9, SDHB, CHCHD3, DSP, MYH4, EEF1B2, MYH1, TPM4, KRT79, TNNT1, IVD, THNSL2, TCAP, NDUFA13, CDC37, KRT76, NES, GSTM1, KRT2, YWHAG, TPM2, UBE2L3, CRYAB, NOL3, COX7A2, PSMC3, KRT5, ANXA2, LUM, BIN1, EEF1D, KRT16, COQ9, KRT6A, ANXA5, RBBP9, NDUFV2, OGN, VIM, COQ8A, KRT1

Column: 42003_2019_405_MOESM8_ESM.xlsx-proteome_vs_interactome-Unnamed_19
Caption: and 181 proteins that were significantly deregulated between dKO and control muscles, respectively (Fig. **4**)  Supplementary Data 5
Genes (16): MUTYH, CUL7, UBC, NIFK, TUBB4B, RTCB, MYOM1, NDC1, DNAAF1, PSMD2, ALYREF, HNRNPDL, TTN, PKM, CCDC8, CCAR2

Column: 42003_2019_405_MOESM8_ESM.xlsx-proteome_vs_interactome-Unnamed_20
Caption: and 181 proteins that were significantly deregulated between dKO and control muscles, respectively (Fig. **4**)  Supplementary Data 5
Genes (24): RNF123, BRCA1, HNRNPD, MOV10, SMC3, UBE2A, BTBD8, KCTD6, VPS18, ANK1, CDCA5, MPG, RPA1, HSF2, SETD2, PCNA, HNRNPL, ACTR1B, TTN, NPPA, LYPD4, CHMP4B, MYOM1, NXF1

Column: 42003_2019_405_MOESM8_ESM.xlsx-proteome_vs_interactome-Obsl1_interactome
Caption: and 181 proteins that were significantly deregulated between dKO and control muscles, respectively (Fig. **4**)  Supplementary Data 5
Genes (31): RPLP0, GAPDH, NPM1, PDS5B, DDX39B, EIF5B, CLTC, RPL15, PRDX3, SERPINH1, RPS4X, RPS6, RPL6, PPIA, H1-4, RPL18, RPL7, AHNAK, COPA, RPL13, EEF1A1, NUCLEOLIN, PA2G4, LMNA, RPL8, RPL14, H1-0, HNRNPF, FLNC, ATP5F1A, TUBA4A

Column: 42003_2019_405_MOESM8_ESM.xlsx-proteome_vs_interactome-Unnamed_23
Caption: and 181 proteins that were significantly deregulated between dKO and control muscles, respectively (Fig. **4**)  Supplementary Data 5
Genes (5): ANXA2, NES, OBSL1, KRT5, CHCHD3

Column: 42003_2019_405_MOESM8_ESM.xlsx-proteome_vs_interactome-Unnamed_26
Caption: and 181 proteins that were significantly deregulated between dKO and control muscles, respectively (Fig. **4**)  Supplementary Data 5
Genes (624): RPL9, CCDC8, COX5A, PNN, HNRNPUL2, MYEF2, H3C14, PRMT5, SEC23A, HNRNPR, CDK1, FLOT1, ATP5PB, CCT4, SNRPB, PSMD11, EIF4H, BAG6, RAB1A, C1QBP, AHNAK, LMNB2, SLC20A1, RBM10, NUP214, SYNE2, RPL15, NONO, SRRT, RPS14, CALD1, MRE11, IDH3A, IDH3B, CCT5, PRPF19, PRPF40A, TUBB4B, LMNB1, SNRNP200, HSD17B10, NIPSNAP1, TJP1, SUPT16H, NUP160, TNPO1, MIF, HACD3, GSTP1, RPS6, DNAJC7, AHCY, PCBP1, GOLGB1, LAS1L, DYNC1H1, HYOU1, MDC1, HNRNPD, NUP93, PRKCSH, RPS3, TFG, PABPC4, GNA13, HNRNPF, DDX46, CBX5, PHGDH, SAR1A, H2AZ2, HNRNPA0, SNRPD3, CBX3, WDR36, CSNK2B, RBM14, IMPDH2, BPTF, MACF1, RAB14, TAGLN2, GPI, ACSL3, YWHAQ, HNRNPU, RPLP0, RBX1, H4C1, PSMA5, DDX3X, HNRNPUL1, SKP1, SRSF1, TPM3, USP39, RBM39, INA, DEK, DDX27, ACTN1, KPNB1, KRT6C, ABCB1, TUBA1B, DDX21, FBXW7, HP1BP3, LGALS3BP, CSNK2A1, RPF2, SF3B3, PDIA4, LDHA, HNRNPL, EZR, H3C15, EWSR1, TBL3, ANXA1, UBC, STAU1, SF3B1, EMC1, NUMA1, HNRNPH2, NUP35, PARP1, ATIC, MACROH2A1, POLDIP3, CCT3, MMAB, SQSTM1, IARS1, DDX5, HLA-A, MATR3, SEC22B, PDCD11, H4C12, YWHAB, ANXA2, RPS18, RAB5B, CUL9, DKC1, ATP2A2, ACTR3, RBBP4, CPSF7, CS, CENPF, SRSF7, SRSF9, HNRNPC, NUDT16L1, RRP9, BRIX1, SNRNP40, TPI1, RANGAP1, DSG2, TCP1, TTN, RPL13, NIFK, TP53, EEF1D, POLR2A, TUBB2B, MDN1, NDUFS3, PPP2R1A, TMOD3, RRS1, UCHL1, DHX15, NAT10, TCOF1, ZFR, ARPC3, RSL1D1, SLC12A2, H4C8, HNRNPA2B1, RPL19, RPL21, NOL11, PABPC1, PRMT1, CIT, DDX39B, EIF4G1, FXR1, TOP2B, TUBB6, YES1, ERLIN1, HNRNPAB, NUDT21, ECHS1, XRN2, EFTUD2, HNRNPA3, CCT2, PHIP, PELP1, GCN1, PCNA, COPA, SMC1A, RPL27A, KRT17, FASN, PCBP2, LMNA, ASB2, PGRMC1, SLC1A5, H4C16, SURF4, CPSF1, PRKAR1A, ZC3H11A, HNRNPDL, SF3A3, TIMM50, CHD4, DDX6, TRAP1, MYO1B, KRT18, SHMT2, NAP1L1, CALR, PHB1, PPIB, TUBA4A, MRPL13, EEF1G, ERP44, YWHAG, SNRPA, ATP6V1A, POLR2E, PKM, H4C11, RUVBL1, TOP2A, RPS9, CIZ1, HNRNPH3, IGF2BP1, GET3, RPL23A, ACIN1, CBX1, CLTC, TIAL1, RANBP2, ACTR2, DDB1, MYBBP1A, CDC5L, RPL14, TAF15, PPP1CA, U2SURP, WDR43, PDLIM1, FIP1L1, IK, RRP15, CUL7, DAZAP1, GLO1, SNRNP70, VTN, ITM2C, PCMT1, PRPF8, LRRC59, PPAN, NUDC, PTBP1, SMCHD1, IMMT, ATAD3A, TXNDC5, RAB9A, SNRPA1, UBTF, HSP90AB1, GTPBP4, SNRPD2, RCC1, PWP2, RPS5, HSD17B4, ACTA1, CBR1, RPL7, H4C5, NUP43, APMAP, BAZ1B, CHD1, THOC2, PIN1, SERPINH1, MRPL52, SRSF3, FLNB, ARPC1A, GANAB, FLOT2, NCOA5, RBM14-RBM4, CKAP4, SSRP1, MDH2, DARS1, CHCHD3, PRDX6, H4C9, DDX18, NUP210, SF1, EIF6, JUP, TECR, RACGAP1, FLNA, H4C6, RPL8, KPNA2, U2AF1, RPS26, RCC2, HLA-C, GART, H2AC21, KIF5B, ZNF638, DHX16, HSPD1, DDX17, NPEPPS, PLD3, ILF3, CAPZB, HADHA, GLUD1, UBA1, ATP5PO, NUP107, DSP, ATP1A1, ARF1, EEF1B2, NOP2, RRP12, HSPA5, RALA, PFN1, GOT2, BCLAF1, TFAM, RAB10, SF3B2, STIP1, WDR18, PFKP, SND1, RPS10, RCN1, NPM1, AAAS, SMC3, RBM25, MAPK1, CCT8, HBA2, PSIP1, RPL7A, SART1, RPSA, ARHGDIA, PPIA, IPO5, NUP98, H4C3, CORO1C, HADHB, FBL, WDR3, FUS, RACK1, MAP1B, RPL18, DDOST, GRN, EIF4A1, CKB, CAD, HNRNPK, SRSF6, NUCLEOLIN, ATP5F1A, PRPF6, TFRC, MT-CO2, EPPK1, TMEM59, VCP, KRT14, FKBP4, SAFB2, ACTBL2, TUFM, HINT2, CSTF3, APP, SPINT2, PLEC, RPL36, HDAC2, GLMN, PDIA6, RPS4X, ETFB, CPSF6, SON, BAG2, XRCC1, PDIA3, NUP155, SUMO1, IQGAP1, RAB11B, HMGA1, PUF60, ANKRA2, CAPZA1, HPRT1, RBM15, WDR75, LUC7L3, DDX42, RPL6, HNRNPA1, MTHFD1, KRT5, KHDRBS1, RAE1, XRCC6, FUBP3, EEF1A1, DDX1, RPA1, HEATR1, RPL35, IGF2BP3, SFPQ, FUBP1, TLN1, KHSRP, SLC25A5, PSPC1, SRRM2, CCT6A, HSP90B1, RAB5C, PRDX3, CFL1, EIF4A3, HBA1, NUP205, H4C14, DHCR7, PA2G4, RBMX, ADAR, RIF1, BOP1, LBR, RAN, ZNF326, CANX, SNW1, RALY, TARDBP, GPD2, LONP1, RPS2, OBSL1, RPL23, EPRS1, GNL2, CCN1, ACLY, GNL3, DRG1, PSMD6, RAD50, H4C2, NNT, PRKDC, RPL12, ENO1, THRAP3, NOLC1, RBM4, RPL29, RUVBL2, PSMC5, DDX56, EBNA1BP2, P4HB, RPS13, SF3B6, ARPC2, SF3A1, RNPS1, LRWD1, MACROH2A2, EIF5A, SMU1, SPEN, H3C13, ILF2, SRSF10, RAB7A, MCM7, TOR1A, RPL10, XRCC5, RTCB, CSTF2, H2BC21, CCT7, RPS8, DDX47, PAFAH1B3, YBX1, RPL7L1, STOML2, CAPZA2, ZC3H14, NOP58, RRP1B, SF3A2, TEX10, PFKL, SUPT6H, OLA1, TMPO, HNRNPH1, CLIC1, ARGLU1, RPL11, RAB21, ETFA, AFDN, TMED9, U2AF2, SAFB, EMD, SLC3A2, DNAJB11, YWHAE, GSN, H4C13, PES1, AURKB, H2AC19, IRS1, H4C15, GAPDH, TRIM25, SNRPE, HSPA9, H4C4, ATP5F1B, H2BC15, RPL10A, SYNCRIP, DDX23, CRKL, H1-4, YWHAZ, PTPRF, ALYREF, LIMA1, LRPPRC, ACAT1, RPS25, APRT, DDX50, RPL3, ELAVL1, MKI67, NOC2L, PRDX1, ACTN4, PSMD2, FBXW8, ANXA5, H2AC18, RRBP1, TRIM28, SMARCA5, RPS3A, H1-10, SUPT5H, PGK1, TPR, RPLP2, NOP56, TARS1, NOL7, DHX9, TOP1

Column: 42003_2019_405_MOESM8_ESM.xlsx-proteome_vs_interactome-Obsl1_interactome_1
Caption: and 181 proteins that were significantly deregulated between dKO and control muscles, respectively (Fig. **4**)  Supplementary Data 5
Genes (44): COPA, PRDX6, NUCLEOLIN, LMNA, RPLP0, CLTC, ATP1A1, TUBB6, RPLP2, RPL18, TFRC, HNRNPF, ATP2A2, AHNAK, RPL15, SAR1A, RPS4X, RPL8, HSD17B4, PA2G4, RPS25, NPM1, ARPC1A, RPL6, DDX39B, MT-CO2, CRKL, RAB5B, SQSTM1, EEF1A1, RPS6, GLO1, ATP5F1A, PPIA, RPL7, GAPDH, RPS18, NDUFS3, RPL14, SERPINH1, H1-4, OBSL1, RPL13, PRDX3

Column: 42003_2019_405_MOESM8_ESM.xlsx-proteome_vs_interactome-Unnamed_29
Caption: and 181 proteins that were significantly deregulated between dKO and control muscles, respectively (Fig. **4**)  Supplementary Data 5
Genes (7): CHCHD3, EEF1D, ANXA2, KRT5, ANXA5, EEF1B2, YWHAG

Column: 42003_2019_405_MOESM8_ESM.xlsx-proteome_vs_interactome-Obsl1_interactome_Cul7_Obsl1_comparison
Caption: and 181 proteins that were significantly deregulated between dKO and control muscles, respectively (Fig. **4**)  Supplementary Data 5
Genes (26): AHNAK, NUCLEOLIN, ATP5F1A, RPL14, PRDX3, RPL13, PA2G4, EEF1A1, COPA, HNRNPF, RPL6, NPM1, RPL18, RPL8, RPL15, SERPINH1, RPS4X, PPIA, LMNA, GAPDH, CLTC, H1-4, RPS6, RPL7, DDX39B, RPLP0

Column: 42003_2019_405_MOESM8_ESM.xlsx-proteome_vs_interactome-Obsl1_Obscn_interactome
Caption: and 181 proteins that were significantly deregulated between dKO and control muscles, respectively (Fig. **4**)  Supplementary Data 5
Genes (40): CHCHD3, DDX39B, KRT5, NES, FLNC, NUCLEOLIN, EIF5B, RPS4X, PPIA, MYH11, RPS6, RPL13, MYH4, PRDX3, H1-4, RPL18, MYH9, ANXA2, HNRNPF, AHNAK, RPLP0, CLTC, PDS5B, H1-0, RPL14, RPL6, LMNA, MYH2, ATP5F1A, NPM1, MYH1, MYBPC2, PA2G4, COPA, SERPINH1, RPL7, GAPDH, EEF1A1, RPL15, RPL8

Column: 42003_2019_405_MOESM8_ESM.xlsx-proteome_vs_transcriptome-Unnamed_2
Caption: and 181 proteins that were significantly deregulated between dKO and control muscles, respectively (Fig. **4**)  Supplementary Data 5
Genes (67): COL14A1, TAFA5, TNXB, DIO2, PSG7, SNX10, PSG3, SCARA3, SFRP2, PCP4, PAX6, ITIH5, ZIC1, IGF2, USP9Y, COL4A1, ABCA6, BEX1, APOE, TLR4, ACE, GPC6, CCN4, PSG2, HOXC6, SNCA, HOXA10, THBD, DDX3Y, STXBP6, PMEPA1, TPD52L1, RARRES2, EMCN, IL13RA2, IGFBP7, LXN, ST8SIA1, LGR5, GRIK2, HOXA11, HOXA9, PPP1R14A, EDIL3, MAOA, TBX5, NID2, CYP3A5, TFAP2A, THBS4, WNT5A, CADM1, CLU, PTGDS, WIF1, HAPLN1, LEP, SLC6A15, SIM2, TRPC6, RPS4Y1, KCNB1, IRAG1, WFDC1, SPON1, SYNPO2, IGFBP5

Column: 42003_2019_405_MOESM8_ESM.xlsx-proteome_vs_transcriptome-Unnamed_3
Caption: and 181 proteins that were significantly deregulated between dKO and control muscles, respectively (Fig. **4**)  Supplementary Data 5
Genes (39): IGFBP7, LEP, WNT5A, IGFBP5, WIF1, IL13RA2, CYP3A5, SYNPO2, CLU, BEX1, ABCA6, IGF2, SLC6A15, CUL7, IRAG1, ST8SIA1, SNX10, TNXB, ACE, HOXC6, HOXA9, GPC6, TPD52L1, SNCA, ZIC1, THBS4, HAPLN1, EDIL3, RARRES2, SPON1, COL4A1, PCP4, KCNB1, WFDC1, SCARA3, STXBP6, HOXA10, PTGDS, COL14A1

Column: 42003_2019_405_MOESM8_ESM.xlsx-proteome_vs_transcriptome-Unnamed_9
Caption: and 181 proteins that were significantly deregulated between dKO and control muscles, respectively (Fig. **4**)  Supplementary Data 5
Genes (13): RPS4Y1, LGR5, CCDC8, PSG2, PTGDS, PSG3, MAOA, DDX3Y, GRIK2, CADM1, TAFA5, USP9Y, TRPC6

Column: 42003_2019_405_MOESM6_ESM.xlsx-Annotation-Gene_Symbol
Caption: Supplementary Data 3
Genes (259): TBCB, ACAA1, NME2, NPM1, TPP2, ARCN1, KGD4, HLA-A, LGALS1, PRKAA1, NDUFA8, CHCHD3, DYSF, PTER, CAV3, PDAP1, SEC31A, CAT, MT-ND1, DIAPH1, CAST, RPL3L, CARNS1, SERPINB1, SAR1B, PADI2, TUBA8, TUBA4A, COX5A, CA3, MT-CO2, FAHD2A, SMYD2, DHRS4, MAP2K6, RPL8, PARP3, ARL1, NDUFS3, HSPB7, NDUFS6, ACTN3, CALM1, STBD1, SLC37A4, RPL31, SELENBP1, ATP5F1A, CFL2, GAPDH, ABHD11, COX7A1, TNNC2, APOBEC2, FMOD, TFRC, UBE2L3, MT-ND5, PDLIM3, GBE1, ABCB8, ESYT2, PPP5C, ANXA6, AKT2, UQCRC2, CMBL, ADSL, RPLP2, ECI1, NUCLEOLIN, NDUFS8, EIF5B, PGAM2, ITGB4, ACAD9, XIRP1, DDT, PTPN3, CRYAB, LMNA, SERBP1, HSPB1, PLIN3, NLRX1, VIM, MAOB, CORO6, GSTM1, EEF1B2, RPL27A, SOD2, ADK, ATP5ME, ATP1B1, ERGIC1, PPP3CB, NDUFC2, H1-0, IVD, SQSTM1, RPL22, CLYBL, CAPG, MYH2, AKR1B10, NDUFB9, RPS6, HIBCH, TMEM109, CASQ2, TNNI2, ADRM1, OBSCN, RPL14, ALDH5A1, PYGM, NT5C1A, ITSN1, OGFOD1, MYL1, KCTD12, JSRP1, NDUFA10, FTH1, MAP4, COX6B1, NES, PRDX6, YWHAG, PRDX3, H1-4, PVALB, MYOC, PURA, PRXL2A, PACSIN3, DRG2, DUSP29, SPR, HINT1, SMOX, MTDH, SLC25A11, DLST, PPP1R7, HBB, CLTC, ACO2, DDX3Y, UQCRQ, MB, UQCRC1, ARPC1A, OGDH, PBXIP1, NDUFB11, NDUFS2, ARPC1B, FLNC, TUBB6, GSTM5, OBSL1, MPC2, COBL, SERPINA1, MACROD1, APOO, NME1, RPL13, NDUFB10, PRDX5, NIPSNAP2, CSRP3, ASPA, COPA, COXFA4, NDUFV1, COX7C, RPL35A, OGA, ATP5F1C, MAOA, FASTKD4, NDUFA6, PZP, ANXA4, ATP5PF, ATP5MG, LRPAP1, ALDH1A1, NDUFS4, FARSA, MYOT, NDUFA9, NDUFA13, EEF1A1, COX5B, SLC27A1, SERPINB6, RPLP0, BDH1, NDUFV2, HSD17B4, KLHL40, LDHD, LETM1, NOL3, FSD2, TRDN, RPL18, ACTN2, CES1, NDUFAB1, NDUFB8, YBX2, SUCLG2, TMEM65, NDUFS1, PPIA, HSPB3, CAMK2D, RPL6, ANKRD2, MPZ, SERPINH1, NQO2, ATP5PD, MT-ND4, NDUFB3, MYBPH, OXSR1, NDUFA2, CDH13, ATP1A1, ART1, FABP3, AHNAK, PDHB, UQCRB, MAPRE3, THBS4, FUNDC2, UBAC1, NDUFA5, UQCR10, ATP5MF, TMEM43, CYC1, CAVIN4, PA2G4, PPM1B, RPL4, MYH11, TRIM72, WIPI1, RAB3GAP2, AHNAK2, ASPH
